Paper: PMC10318463 (part 2 of 2)
Gene lists read by software from the paper's tables and supplementary files (Rummagene). Names were converted to human gene symbols, whatever the organism studied; row order is not kept.

Column: mmc1.xlsx-upregulated_genes_24hpi-GeneID
Caption: Multimedia component 1
Genes (222): ABCA13, ABHD16B, ADPRH, AKR7L, ALG1, ALOX5, ANKRD30BL, APOO, AQP3, ARK2C, BIRC3, BRCA2, CCDC106, CCL1, CCL2, CCL22, CCL3, CCL3L1, CCL7, CCL8, CCN1, CD226, CD274, CDC20, CDC6, CDCA5, CDK5, CENPX, CFH, CHAF1B, CHPF, CHPF2, CKB, CLCN2, CLSPN, CLVS1, COL22A1, COQ2, CPXM1, CRACDL, CRIP1, CSF3, CTSG, CXCL1, CXCL2, CXCL3, CXCL5, CXCL6, CXCL8, DAZL, DCSTAMP, DDAH1, DOK6, ECHDC3, EHD1, ELFN2, EMILIN1, EOGT, EPOP, ETV3L, EVC, F3, FA2H, FAABTP, FAP, FCAR, FCRLA, FCRLB, FNDC10, GAL, GFPT2, GLIPR1, GPC4, GPR153, GPR3, GPR85, HAGH, HERC6, HK3, HPSE, HSD17B10, ICMT, ID1, IFI27, IFIT1, IFITM1, IFT70A, IL11, ITGA2, ITIH4, KBTBD8, KCNAB3, KCNH4, KIFC1, KLHL4, LFNG, LIMD2, LRFN5, LSP1, MAPK7, MARCHF9, MAST4, MCEMP1, MCOLN1, METTL1, MGLL, MICAL2, MKX, MMP12, MMP19, MMP7, MMP8, MMP9, MNS1, MPV17L2, MT2A, MYBPH, NAV3, NCAPH, NEK8, NES, NHSL3, NINJ2, NKAIN1, NME3, NOS2, NPL, NRCAM, NRG1, NT5DC2, NUDT18, NXPH3, OAF, ORC1, OTOGL, P3H2, PBLD, PDGFRA, PIH1D2, PLOD2, POGLUT3, PON2, PPBP, PPFIA2, PRLR, PRR11, PTGDS, PTPRO, PXYLP1, RAD54L, RAP1GAP, RASL10A, RBM3, RGS16, RIMKLA, RPL26L1, RPS6KL1, RPUSD1, RRM2, RSAD2, RTL8B, S100A16, SACK1H, SAMD9, SDC1, SDF2L1, SELENON, SELPLG, SERF1A, SERPINB2, SERPINE3, SFXN5, SH3D19, SLC12A9, SLC1A2, SLC25A42, SLC28A3, SLC2A1, SLC30A3, SLC52A2, SLC66A1, SLC7A2, SLC9A9, SLCO2B1, SNX21, SOCS3, SPA17, STAC2, STOML1, STUB1, SUV39H1, SYP, TACC3, TBC1D9, TBX21, TDO2, TFRC, TGM2, THBS1, TM4SF1, TMCC3, TMEM119, TMEM200A, TPX2, TREML1, TRIM54, TSPAN2, TSPAN4, TSSC4, TST, UBE2S, VIPR2, VSIG2, WNT7B, ZBTB42, ZBTB7C, ZNF365, ZNF366, ZNF530, ZNF688, ZNF804A, ZWINT

Column: mmc1.xlsx-upregulated_genes_24hpi-None
Caption: Multimedia component 1
Genes (221): ABCA13, ABHD16B, ADPRH, AKR7L, ALG1, ALOX5, APOO, AQP3, ARK2C, BIRC3, BRCA2, CCDC106, CCL1, CCL2, CCL22, CCL3, CCL3L3, CCL7, CCL8, CCN1, CD226, CD274, CDC20, CDC6, CDCA5, CDK5, CENPX, CFH, CHAF1B, CHPF, CHPF2, CKB, CLCN2, CLSPN, CLVS1, COL22A1, COQ2, CPXM1, CRACDL, CRIP1, CSF3, CTSG, CXCL1, CXCL2, CXCL3, CXCL5, CXCL6, CXCL8, DAZL, DCSTAMP, DDAH1, DOK6, ECHDC3, EHD1, ELFN2, EMILIN1, EOGT, EPOP, ETV3L, EVC, F3, FA2H, FAABTP, FAP, FCAR, FCRLA, FCRLB, FNDC10, GAL, GFPT2, GLIPR1, GPC4, GPR153, GPR3, GPR85, HAGH, HERC6, HK3, HPSE, HSD17B10, ICMT, ID1, IFI27, IFIT1, IFITM1, IFT70A, IL11, ITGA2, ITIH4, KBTBD8, KCNAB3, KCNH4, KIFC1, KLHL4, LFNG, LIMD2, LRFN5, LSP1, MAPK7, MARCHF9, MAST4, MCEMP1, MCOLN1, METTL1, MGLL, MICAL2, MKX, MMP12, MMP19, MMP7, MMP8, MMP9, MNS1, MPV17L2, MT2A, MYBPH, NAV3, NCAPH, NEK8, NES, NHSL3, NINJ2, NKAIN1, NME3, NOS2, NPL, NRCAM, NRG1, NT5DC2, NUDT18, NXPH3, OAF, ORC1, OTOGL, P3H2, PBLD, PDGFRA, PIH1D2, PLOD2, POGLUT3, PON2, PPBP, PPFIA2, PRLR, PRR11, PTGDS, PTPRO, PXYLP1, RAD54L, RAP1GAP, RASL10A, RBM3, RGS16, RIMKLA, RPL26L1, RPS6KL1, RPUSD1, RRM2, RSAD2, RTL8B, S100A16, SACK1H, SAMD9, SDC1, SDF2L1, SELENON, SELPLG, SERF1A, SERPINB2, SERPINE3, SFXN5, SH3D19, SLC12A9, SLC1A2, SLC25A42, SLC28A3, SLC2A1, SLC30A3, SLC52A2, SLC66A1, SLC7A2, SLC9A9, SLCO2B1, SNX21, SOCS3, SPA17, STAC2, STOML1, STUB1, SUV39H1, SYP, TACC3, TBC1D9, TBX21, TDO2, TFRC, TGM2, THBS1, TM4SF1, TMCC3, TMEM119, TMEM200A, TPX2, TREML1, TRIM54, TSPAN2, TSPAN4, TSSC4, TST, UBE2S, VIPR2, VSIG2, WNT7B, ZBTB42, ZBTB7C, ZNF365, ZNF366, ZNF530, ZNF688, ZNF804A, ZWINT

Column: mmc1.xlsx-downregulated_genes_24hpi-GeneID
Caption: Multimedia component 1
Genes (200): AANAT, ABHD4, ABI3BP, ADGRD1, AJUBA, AKNA, ALS2CL, AMY1A, AMY1B, AMY1C, AMY2A, AMZ1, ANKRD24, ANKRD6, ARR3, BACH2, BCL2L11, BET1, BMP8A, BMP8B, BTBD19, BTBD8, C17orf67, C1QTNF3, C1orf115, CACNG5, CALY, CAP2, CAPN5, CAV1, CCDC194, CD300A, CD300LB, CDH24, CDKN2C, CIART, CIMAP1D, CLEC4A, COL18A1, COL27A1, CORO6, CPEB1, CTH, DDIT4L, DHCR7, DHRS9, DHX34, DLG3, DMP1, DMRT2, DNMT3L, DOC2A, DRC10, EDNRA, EFEMP2, ERBB4, ERN1, FAM216B, FAS, FHIT, GABARAPL1, GAS6, GATA2, GCNT1, GLI3, GNAI1, GNRH1, GOLGA6L4, GOLGA6L9, GOLGA8M, GPCPD1, GPR179, GPR63, GSDMB, GTPBP6, GUCA1B, H2BC18, H2BC8, HCAR2, HES4, HES7, HEYL, HLA-E, HS6ST2, HVCN1, IMMP2L, IMPA2, JDP2, JMJD7-PLA2G4B, KCND1, KCNE1, KCNIP2, KCNN2, KLF4, KLHL6, KLK1, KLRD1, LIFR, LOC101929805, LOC102723475, LOXL4, LPCAT3, LRATD2, LRFN1, LRP11, LRRC75A, LSMEM1, MAF, MAMDC4, MROH6, MSMO1, MSS51, MTSS2, MTUS1, MYB, NAALAD2, NCAPG, NKD2, NMUR1, NOXA1, NPIPB13, NPTX1, NUP210L, NUPR1, OLIG2, OLR1, ONECUT2, OTOA, OTUD7A, PDGFB, PELI2, PHACTR3, PHF10, PKD1L1, PKDCC, PLVAP, POU4F2, PPP1R13L, PPP1R16B, PRKACB, PYGO1, PYROXD2, RBM14-RBM4, RBM24, RCN3, RDH16, RNF223, RUFY4, RUNX2, SALL1, SALL4, SAXO4, SC5D, SEMA6A, SERPINI1, SESN3, SHC2, SLAIN1, SLC13A4, SLC3A1, SLC4A4, SLFN13, SNAP25, SNORC, SORL1, ST6GAL1, STARD10, STRBP, STRC, SYNDIG1L, SYT17, TENT5C, TEX29, TFAP2E, TGFB2, TKTL1, TLR9, TMEM8B, TNXB, TPCN1, TPSAB1, TSPEAR, TVP23C-CDRT4, ULBP1, UTS2, VWDE, WDR27, WHRN, WNK4, YJEFN3, ZBTB20, ZDHHC11, ZFP36, ZFP36L1, ZFR2, ZNF37A, ZNF460, ZNF461, ZNF521, ZNF559-ZNF177

Column: mmc1.xlsx-downregulated_genes_24hpi-ENSEMBL
Caption: Multimedia component 1
Genes (198): AANAT, ABHD4, ABI3BP, ADGRD1, AJUBA, AKNA, ALS2CL, AMY1B, AMY1C, AMY2A, AMZ1, ANKRD24, ANKRD6, ARR3, BACH2, BCL2L11, BET1, BMP8A, BMP8B, BTBD19, BTBD8, C17orf67, C1QTNF3, C1orf115, CACNG5, CALY, CAP2, CAPN5, CAV1, CCDC194, CD300A, CD300LB, CDH24, CDKN2C, CIART, CIMAP1D, CLEC4A, COL18A1, COL27A1, CORO6, CPEB1, CTH, DDIT4L, DHCR7, DHRS9, DHX34, DLG3, DMP1, DMRT2, DNMT3L, DOC2A, DRC10, EDNRA, EFEMP2, ERBB4, ERN1, FAM216B, FAS, FHIT, GABARAPL1, GAS6, GATA2, GCNT1, GLI3, GNAI1, GNRH1, GOLGA6L4, GOLGA6L9, GOLGA8M, GPCPD1, GPR179, GPR63, GSDMB, GTPBP6, GUCA1B, H2BC18, H2BC8, HCAR2, HES4, HES7, HEYL, HLA-E, HS6ST2, HVCN1, IMMP2L, IMPA2, JDP2, JMJD7-PLA2G4B, KCND1, KCNE1, KCNIP2, KCNN2, KLF4, KLHL6, KLK1, KLRD1, LIFR, LOC102723475, LOXL4, LPCAT3, LRATD2, LRFN1, LRP11, LRRC75A, LSMEM1, MAF, MAMDC4, MROH6, MSMO1, MSS51, MTSS2, MTUS1, MYB, NAALAD2, NCAPG, NKD2, NMUR1, NOXA1, NPIPB13, NPTX1, NUP210L, NUPR1, OLIG2, OLR1, ONECUT2, OTOA, OTUD7A, PDGFB, PELI2, PHACTR3, PHF10, PKD1L1, PKDCC, PLVAP, POU4F2, PPP1R13L, PPP1R16B, PRKACB, PYGO1, PYROXD2, RBM14-RBM4, RBM24, RCN3, RDH16, RNF223, RUFY4, RUNX2, SALL1, SALL4, SAXO4, SC5D, SEMA6A, SERPINI1, SESN3, SHC2, SLAIN1, SLC13A4, SLC3A1, SLC4A4, SLFN13, SNAP25, SNORC, SORL1, ST6GAL1, STARD10, STRBP, STRC, SYNDIG1L, SYT17, TENT5C, TEX29, TFAP2E, TGFB2, TKTL1, TLR9, TMEM8B, TNXB, TPCN1, TPSAB1, TSPEAR, TVP23C, ULBP1, UTS2, VWDE, WDR27, WHRN, WNK4, YJEFN3, ZBTB20, ZDHHC11, ZFP36, ZFP36L1, ZFR2, ZNF177, ZNF37A, ZNF460, ZNF461, ZNF521

Column: mmc1.xlsx-upregulated_genes_36hpi-GeneID; mmc1.xlsx-upregulated_genes_36hpi-ID
Caption: Multimedia component 1
Genes (159): ABCA13, ABCB1, ABCG1, AIF1, AKAP12, AKR7A3, AKR7L, ALOX5, ALPK2, APOO, AQP3, ARK2C, BHLHE41, BPI, BRCA2, C7orf57, CCL2, CCL7, CCN1, CD1A, CD226, CDK5, CKB, CLCN2, CLU, CLVS1, COL22A1, CR1, CRACDL, CRLF2, CSF1, CSGALNACT1, CTSG, CXCL5, CXCL8, DACT3, DAZL, DCSTAMP, DNAJC5G, DOK6, ENC1, EOGT, EPOP, ETV3L, F3, FA2H, FAP, FBP1, FCAR, FCGR2B, FCRLA, FCRLB, FNDC10, GAL, GLIPR1, GPC4, GPR137, GSG1L, HAGH, HK3, HPSE, HRNR, IFI27, IL11, INHBA, KIFC1, KLHL4, LBH, LFNG, LONRF2, LRFN5, LRRC28, LSP1, MAP1B, MARCHF9, MAST4, MCEMP1, MEGF6, MGLL, MICAL2, MKX, MMP12, MMP19, MMP7, MMP9, MYOZ2, NCAPH, NCKAP5L, NES, NHSL3, NINJ2, NME3, NOS2, NRG1, NRG4, NRSN2, OAF, OCSTAMP, P3H2, PASK, PBLD, PIH1D2, PPBP, PRLR, PTGDS, PTPRO, PXYLP1, RAP1GAP, RASD2, RASL11A, RBM3, RETREG1, RGS16, RGS6, RNF212B, ROR2, RPS6KL1, RRM2, S100A16, SCD, SCG3, SELENON, SERPINB2, SH3D19, SLC1A2, SLC28A3, SLC30A3, SLC38A1, SLCO2B1, SPA17, SPDEF, SSC5D, STAC2, SUV39H1, SYN3, SYP, TBC1D9, TDO2, TGM2, THBS1, TIE1, TM4SF1, TMEM156, TMEM200A, TNC, TRIM54, TSPAN17, TSPAN2, TSPAN4, UBE2S, VIPR2, VSIG2, WNT7B, ZBTB7C, ZNF365, ZNF366, ZNF428, ZNF530, ZWINT

Column: mmc1.xlsx-downregulated_genes_36hpi-GeneID
Caption: Multimedia component 1
Genes (95): ADORA2B, ALX1, AMY1A, AMY1B, AMY1C, ANKRD24, BEND7, BET1, C17orf67, C1orf115, CD300LB, CDCA7, CDH24, CDKN2C, COL18A1, COL27A1, CORO6, CPEB1, CXCL14, DHCR7, DHRS9, DLG3, DMP1, DOC2A, EDNRA, FAAH, FERMT1, GABARAPL1, GAS1, GAS6, GOLGA8M, GPC5, GPR63, H2AC6, H2BC18, H2BC5, HES4, HOXB3, IL12RB1, JMJD7-PLA2G4B, KCND1, KLF4, KRT16, KRT9, LAIR1, LIFR, LOC101929805, LOXL4, LPCAT3, LSMEM1, MELTF, MROH6, MTSS2, MTUS1, MYB, NAALAD2, NCAPG, NECAB1, NFXL1, NMUR1, NPTX1, NUP210L, ONECUT2, PCDH9, PHACTR3, PHF10, PKDCC, PLVAP, POU4F2, RBM14-RBM4, RCC1, RCN3, RDH16, RUFY4, SERPINI1, SLC13A4, STRC, SYNDIG1L, SYT17, TAPT1, TBC1D3F, TENT5C, TLR9, TPSAB1, TPSB2, TRIM58, TSPEAR, ULBP3, WDR27, WHRN, WNT5B, XK, ZDHHC11, ZNF233, ZNF521

Column: mmc1.xlsx-downregulated_genes_36hpi-ID
Caption: Multimedia component 1
Genes (93): ADORA2B, ALX1, AMY1B, AMY1C, ANKRD24, BEND7, BET1, C17orf67, C1orf115, CD300LB, CDCA7, CDH24, CDKN2C, COL18A1, COL27A1, CORO6, CPEB1, CXCL14, DHCR7, DHRS9, DLG3, DMP1, DOC2A, EDNRA, FAAH, FERMT1, GABARAPL1, GAS1, GAS6, GOLGA8M, GPC5, GPR63, H2AC6, H2BC18, H2BC5, HES4, HOXB3, IL12RB1, JMJD7-PLA2G4B, KCND1, KLF4, KRT16, KRT9, LAIR1, LIFR, LOXL4, LPCAT3, LSMEM1, MELTF, MROH6, MTSS2, MTUS1, MYB, NAALAD2, NCAPG, NECAB1, NFXL1, NMUR1, NPTX1, NUP210L, ONECUT2, PCDH9, PHACTR3, PHF10, PKDCC, PLVAP, POU4F2, RBM14-RBM4, RCC1, RCN3, RDH16, RUFY4, SERPINI1, SLC13A4, STRC, SYNDIG1L, SYT17, TAPT1, TBC1D3F, TENT5C, TLR9, TPSAB1, TPSB2, TRIM58, TSPEAR, ULBP3, WDR27, WHRN, WNT5B, XK, ZDHHC11, ZNF233, ZNF521

Column: mmc1.xlsx-upregulated_genes_42hpi-GeneID
Caption: Multimedia component 1
Genes (217): ABCA13, ABCA6, ABCB1, ABCG1, ADAMTS4, ADGRG1, AKAP12, AKR7L, ALOX5, ALPK2, ANKRD30BL, ANPEP, APOBR, APOO, AQP3, ARHGAP33, ARK2C, ATP1A2, ATP2B4, B3GALT4, BMP1, BRCA2, BRD3, CACNB1, CAMK2B, CCDC106, CCL2, CCL3L1, CCN1, CD101, CD1A, CD226, CDCA2, CDCA7L, CDK5, CHIT1, CKB, CLCN2, CLCNKA, CLU, CLVS1, COL22A1, COL6A3, CRABP2, CRACDL, CRIP1, CRLF2, CSF1, CSGALNACT1, CTSG, CXCL5, CYP27B1, CYSRT1, DACT3, DAZL, DCSTAMP, DDAH1, DHRS11, DNAJC5G, DOK6, DUSP8, EEIG1, ENC1, EPOP, ETV3L, EVC, F3, FA2H, FAM20C, FAP, FASN, FBF1, FBP1, FCGR2B, FCRLA, FCRLB, FNDC10, GAL, GLIPR1, GLYCTK, GPC4, GPR137, GSG1L, HAGH, HES7, HK3, HPSE, HRAS, HSPB7, IFI27, IL11, INHBA, ITGA3, ITIH4, JUP, KBTBD8, KIFC1, KLHL4, LBH, LIMD2, LONRF2, LRFN5, LRP1, LRRC28, LTK, MAP1B, MARCHF9, MAST4, MDGA1, MED12L, MEGF6, MGLL, MICAL2, MKX, MMP12, MMP7, MMP9, MNS1, MPV17L2, MT2A, MUC5AC, MYOZ2, NCAPH, NCKAP5L, NEK8, NES, NHSL3, NINJ2, NME3, NOS2, NPR1, NRAP, NRG1, NRG4, NRSN2, NXPH3, OAF, OCSTAMP, OTOGL, P3H2, PALM, PAOX, PASK, PIH1D2, PLXNB3, PPBP, PRLR, PTGDS, PXYLP1, RAP1GAP, RASD2, RASL11A, RETREG1, RGS6, RHPN1, RNF212B, RPS6KL1, RRM2, S100A16, SACK1H, SAPCD2, SBF1, SCD, SELENON, SERPINB2, SFXN5, SH3D19, SHCBP1, SLC14A2, SLC1A2, SLC25A45, SLC28A3, SLC29A4, SLC30A3, SLC38A1, SLC66A1, SLCO2B1, SLCO4C1, SRPK3, SSC5D, STAC2, SUV39H1, SYP, TAMALIN, TBC1D9, TBL1X, TBX21, TCF7, TEAD3, TEDC1, TGM2, THBS1, TK1, TLN2, TM4SF1, TMEM102, TMEM178A, TMEM200A, TNC, TRIM54, TSPAN17, TSPAN2, TSPAN32, TSPAN4, TSPOAP1, UBE2S, VIPR2, VMAC, VSIG2, ZBTB7C, ZDHHC12, ZNF365, ZNF366, ZNF530, ZNF777, ZNF804A, ZWINT

Column: mmc1.xlsx-upregulated_genes_42hpi-ID
Caption: Multimedia component 1
Genes (210): ABCA13, ABCA6, ABCB1, ABCG1, ADAMTS4, ADGRG1, AKAP12, AKR7L, ALOX5, ALPK2, ANPEP, APOBR, APOO, AQP3, ARHGAP33, ARK2C, ATP1A2, ATP2B4, B3GALT4, BMP1, BRCA2, BRD3, CACNB1, CAMK2B, CCDC106, CCL2, CCL3L3, CCN1, CD101, CD1A, CD226, CDCA2, CDCA7L, CDK5, CHIT1, CKB, CLCN2, CLCNKA, CLU, CLVS1, COL22A1, COL6A3, CRABP2, CRACDL, CRIP1, CRLF2, CSF1, CSGALNACT1, CTSG, CXCL5, CYP27B1, CYSRT1, DACT3, DAZL, DCSTAMP, DDAH1, DHRS11, DNAJC5G, DOK6, DUSP8, EEIG1, ENC1, ETV3L, EVC, F3, FA2H, FAM20C, FAP, FASN, FBF1, FBP1, FCGR2B, FCRLA, FCRLB, FNDC10, GAL, GLIPR1, GLYCTK, GPC4, GPR137, GSG1L, HAGH, HES7, HK3, HPSE, HSPB7, IL11, INHBA, ITGA3, ITIH4, JUP, KBTBD8, KLHL4, LBH, LIMD2, LONRF2, LRFN5, LRP1, LRRC28, LTK, MAP1B, MARCHF9, MAST4, MDGA1, MED12L, MEGF6, MGLL, MICAL2, MKX, MMP12, MMP7, MMP9, MNS1, MPV17L2, MT2A, MYOZ2, NCAPH, NCKAP5L, NEK8, NES, NHSL3, NINJ2, NME3, NOS2, NPR1, NRAP, NRG1, NRG4, NRSN2, NXPH3, OAF, OCSTAMP, OTOGL, P3H2, PALM, PAOX, PASK, PIH1D2, PLXNB3, PPBP, PRLR, PTGDS, PXYLP1, RAP1GAP, RASD2, RASL11A, RETREG1, RGS6, RHPN1, RNF212B, RPS6KL1, RRM2, S100A16, SACK1H, SAPCD2, SBF1, SCD, SELENON, SERPINB2, SFXN5, SH3D19, SHCBP1, SLC14A2, SLC1A2, SLC25A45, SLC28A3, SLC29A4, SLC30A3, SLC38A1, SLC66A1, SLCO2B1, SLCO4C1, SRPK3, SSC5D, STAC2, SUV39H1, SYP, TAMALIN, TBC1D9, TBL1X, TBX21, TCF7, TEAD3, TEDC1, TGM2, THBS1, TK1, TLN2, TM4SF1, TMEM178A, TMEM200A, TNC, TRIM54, TSPAN17, TSPAN2, TSPAN32, TSPAN4, TSPOAP1, UBE2S, VIPR2, VMAC, VSIG2, ZBTB7C, ZDHHC12, ZNF365, ZNF366, ZNF530, ZNF777, ZNF804A, ZWINT

Column: mmc1.xlsx-downregulated_genes_42hpi-GeneID
Caption: Multimedia component 1
Genes (96): ADORA2B, ADRB2, ALX1, AMY1A, AMY1B, AMY1C, AMY2A, AMZ1, BEND4, BET1, BMP6, C1orf115, C1orf162, CCDC194, CCNO, CDH24, CDKN2C, CES1, CORO6, DHCR7, DLG3, DOC2A, DRC10, ECSIT, EDN1, EDNRA, FAAH, FAM171B, FAM241B, FAS, FXN, GAS1, GAS6, GOLGA8M, H2BC18, H2BC5, H2BC8, HES4, HLA-DPA1, HS6ST2, IL15, IMMP2L, ITIH2, KCNK13, KLF4, KLRD1, KPTN, KRT16, KRT9, LAIR1, LIFR, LINGO1, LOC101929805, LOC107987423, LOXL4, LRP11, LSMEM1, MROH6, MSH4, MTUS1, MYB, NAALAD2, NCAPG, NMUR1, NPTXR, NUP210L, OTOA, PDPN, PHACTR3, PHF10, PIWIL1, PKDCC, POU4F2, PYROXD2, RCN3, RNASE2, RPH3A, RPL22L1, SC5D, SEMA3G, SEMA6A, SERPINI1, SIX4, SLC13A4, SPATA25, SYNDIG1L, SYT17, TAPT1, TENT5C, TP53, UBXN8, ULBP1, ULBP3, ZDHHC11, ZFP2, ZNF521

Column: mmc1.xlsx-downregulated_genes_42hpi-ID
Caption: Multimedia component 1
Genes (94): ADORA2B, ADRB2, ALX1, AMY1A, AMY1B, AMY1C, AMY2A, AMZ1, BEND4, BET1, BMP6, C1orf115, C1orf162, CCDC194, CCNO, CDH24, CDKN2C, CES1, CORO6, DHCR7, DLG3, DOC2A, DRC10, ECSIT, EDN1, EDNRA, FAAH, FAM171B, FAM241B, FAS, FXN, GAS1, GAS6, GOLGA8M, H2BC18, H2BC5, H2BC8, HES4, HLA-DPA1, HS6ST2, IL15, IMMP2L, ITIH2, KCNK13, KLF4, KLRD1, KPTN, KRT16, KRT9, LAIR1, LIFR, LINGO1, LOXL4, LRP11, LSMEM1, MROH6, MSH4, MTUS1, MYB, NAALAD2, NCAPG, NMUR1, NPTXR, NUP210L, OTOA, PDPN, PHACTR3, PHF10, PIWIL1, PKDCC, POU4F2, PYROXD2, RCN3, RNASE2, RPH3A, RPL22L1, SC5D, SEMA3G, SEMA6A, SERPINI1, SIX4, SLC13A4, SPATA25, SYNDIG1L, SYT17, TAPT1, TENT5C, TP53, UBXN8, ULBP1, ULBP3, ZDHHC11, ZFP2, ZNF521

Column: mmc3.xlsx-Common_genes_all_infected_cond-Gene_name
Caption: Multimedia component 3
Genes (87): ABCA13, AKR7L, AMY1A, AMY1B, APOO, AQP3, ARK2C, BRCA2, C1orf115, CCL2, CD226, CDH24, CKB, CLVS1, COL22A1, CORO6, CRACDL, CXCL5, DAZL, DCSTAMP, DHCR7, DOC2A, DOK6, EDNRA, ETV3L, F3, FAP, FCRLA, GAS6, GLIPR1, GPC4, H2BC18, HES4, HPSE, IL11, KIFC1, KLF4, KLHL4, LIFR, LOC101929805, LOXL4, LRFN5, LSMEM1, MKX, MROH6, NCAPH, NES, NINJ2, NRG1, NUP210L, PHACTR3, PIH1D2, PKDCC, POU4F2, PPBP, PRLR, PTGDS, PXYLP1, RCN3, RRM2, S100A16, SELENON, SERPINB2, SH3D19, SLC13A4, SLC1A2, SLC28A3, SLC30A3, SLCO2B1, STAC2, SYNDIG1L, SYP, SYT17, TBC1D9, TGM2, THBS1, TRIM54, TSPAN2, VIPR2, VSIG2, ZBTB7C, ZDHHC11, ZNF365, ZNF366, ZNF521, ZNF530, ZWINT

Column: mmc3.xlsx-KEGG-PATHWAY_COMMON_GENES-Unnamed_7
Caption: Multimedia component 3
Genes (22): ABCA13, AMY1B, AQP3, BRCA2, CCL2, CD226, CKB, COL22A1, CXCL5, DHCR7, EDNRA, GPC4, H2BC18, HPSE, IL11, NRG1, NUP210L, PRLR, PTGDS, SLC1A2, TGM2, THBS1
